Paper: PMC9377669 (part 5 of 9)
Gene lists read by software from the paper's tables and supplementary files (Rummagene). Names were converted to human gene symbols, whatever the organism studied; row order is not kept.

Column: tx1c00392_si_002.xlsx-Sucralose-ZNF503
Caption: tx1c00392_si_002.xlsx
Genes (642): HHEX, INHBE, DUSP5, UNC5A, TNFSF11, AMIGO2, PLAAT1, ADGRG2, SLC16A7, FOXG1, RESF1, STON2, CFAP95, ALDH1L2, SERPINB9, ANKRD37, THBS2, SLC7A11, API5, ME1, CXCL6, DKK1, ST8SIA1, SLC1A2, ADGRV1, ASPM, CALCB, GABRB2, ANXA1, SMIM43, CST1, MT1G, PPP4R4, ZDHHC21, EPHB1, CRYBG1, ATF5, IGFBPL1, PTGR3, FAM13C, EIF5B, HEATR3, THAP9, NAALAD2, FGD4, RBM20, KMT2A, IQCH, EML1, PROX1, CXCR2, FAM167A, SLC25A13, ZNF718, DKK4, ZNF682, TSC22D3, TNMD, SLC16A3, HOXB2, GNAL, SLITRK5, ZNF480, GAD1, NHLH2, N4BP2, THRB, DLX6, TMEM170B, ZDBF2, ESCO1, DMRT1, ACTA1, STOX1, SULF2, CTH, DHRS3, PATJ, RIN2, PDLIM3, MAFB, ZEB2, NKTR, CCDC92, LY6G6D, DSEL, SFRP1, ACSL1, ANXA3, GABBR2, SPRY4, LAMP3, L1TD1, NFE2, BCL6, CD44, PLCL2, PCDH7, ELAVL3, TEX15, HOXB8, BOLA2, CCDC88A, ZNF117, SERPINE1, MYCT1, EPAS1, TAFA4, LMO3, DNER, LPAR6, WNT5B, RSRP1, MT1E, GDF15, ATP1B3, BRIP1, CTCFL, PCK2, TAFA2, SFPQ, PRRX1, DPP10, G3BP1, CHST15, SKIDA1, CEBPB, ACKR3, DUSP9, PYY, ZMYM2, MAP2, LAMP5, TENM2, TRIM22, MOBP, PCSK1, FBXL14, ST6GAL2, RAB39B, SMIM10L2A, GREB1L, TAGLN, RET, DESI2, ELMOD1, WDR17, HUNK, SH2B3, ZNF311, RGS16, FAM111B, SPRY2, UBE2QL1, TSHZ1, PCDH17, WDR72, VWDE, ANKRD12, ABAT, ZNF107, CLGN, ABCG1, AQP3, CH25H, SEMA3C, MSX2, AKAP9, CLMP, TRIB3, NIPBL, FEZ1, IL15, PHACTR2, ELOVL2, ZNF75D, CTHRC1, KLHL14, HMGCS1, FBXO22, TTC3, GADD45B, ST8SIA4, KDR, GAL, DUSP4, WNT5A, DTNA, LY75, JCAD, YBX3, DLK1, SLC12A1, DDX17, INSM1, STC1, GPM6A, PRSS35, KCNT2, PCDH8, PCDH18, RSPO3, CBL, PLAGL1, GPAT3, PLK2, COLEC12, TRIM9, CYP1B1, GPRIN3, DHRS2, CCDC186, DLX5, DYNC1I1, MINDY2, TMEM150C, TM6SF1, VSNL1, MED18, CDA, LZTS1, STYX, CNTNAP2, KIF26B, SMCHD1, SLIT2, LRRC3B, VLDLR, TIMP3, AGTPBP1, PUS7L, TPR, HOXA5, SLC10A4, KRT38, EEA1, OTX2, PANK2, PCSK9, PCDH10, MKX, PIK3C2A, CLCN5, LPAR4, NSL1, TFAP2A, CFAP96, EPHA4, SOX9, IKZF2, UBE2D3, FOXA2, MDM2, ZFR, TRH, LIN7A, PRRC2C, SREK1, SATB2, FBXL13, GATA4, REL, TWIST1, WNT8A, MAP7D2, CALB1, OPRK1, FAR1, OGFRL1, FSD1L, VPS13A, JUN, CHAC1, CENPE, HRK, SEMA6A, PNISR, MAFF, KCTD16, TLE4, PAX3, PNN, LIFR, FUT9, CENPF, ARMH4, TMF1, C11orf96, RTKN2, LHFPL6, ABCA1, CREB5, CCT4, DDX6, APCDD1, B3GALNT1, PNMA2, ZNF385C, FILIP1L, TBX3, SMARCA2, SFN, CBX4, HTR7, RORA, LACC1, SP8, VEGFA, APELA, ENC1, VCAN, ABCG2, H1-4, FSTL5, BDP1, PRICKLE1, TMEFF2, FZD1, ARID5B, FOSL1, LEFTY1, SLC30A1, KIF14, FANCB, IGFBP7, GSAP, BMP2, ALG10B, AREG, MRPS15, P2RY1, PDZRN3, EED, GEN1, CEP290, RUNDC3B, STMN2, ETS1, LRAT, PAPLN, DIO2, MACC1, OSBPL8, MSX1, ETV5, S1PR3, SMG1, NODAL, CADM2, IER3, ZNF681, PITX2, PRKAA2, PLXNC1, NRXN3, MAMDC2, ACTG2, TSGA10, LRCH2, PRDM1, ETV1, ABHD12B, ANO4, PLEKHH2, ACTC1, TBXT, HOXB3, EGR1, FAM76B, DNAJC15, B3GALT5, TFPI2, B3GNT7, CFAP97, FAT3, ADAMTS18, RBMS3, MATN3, NTRK2, TBC1D32, CALCA, SLC1A4, PLAT, PAQR9, WLS, MYRFL, BHMT, MFAP3L, CHD2, HSPA2, ZNF638, RUFY2, PHLDA1, KIF21A, PRR14L, HERPUD1, SCNN1G, CCN2, C5orf24, ZCCHC7, HOXB1, NEFM, GOLGA4, MEIOC, SOX2, RHOB, METTL9, ZNF703, NR5A2, HOXA1, GABRA5, RABGAP1L, TTC29, HEY1, RBM41, VWA5B1, PAWR, RPL37A, LRRC2, RASSF8, FGF21, FGF18, FST, NAA30, FGF4, CACNA2D1, AFF4, KRT19, PPP1R3B, COL6A1, RBM24, GADD45G, DST, SELENOP, TNFAIP6, EOMES, NEDD9, LCK, ARHGAP24, WDHD1, ERVH48-1, TNFSF9, HPGD, DAZL, ID4, BCLAF1, SHISA3, PRTG, THBS1, HAS2, CDK1, RBAK, LTN1, VDAC3, TMTC3, CXCR4, MZT1, APOBEC3B, PAG1, CNTN1, CALCR, SERPINE2, WIF1, LRATD1, HAS3, LYPD1, CDK6, UNC93A, FGFBP3, ATP6V0A4, GATM, TET2, NLGN1, STC2, PPFIBP1, NIBAN1, MANEA, PLA2G4A, SLITRK4, TAP2, CCNA1, GTSF1, DACH1, HS6ST2, RPAIN, NASP, AFF3, ID1, EDNRB, ZNF430, ZIC1, TMCC3, DDIT4, ATRX, HOXD1, RARB, LEFTY2, NRXN1, MORF4L2, DUSP6, ZBTB10, AP1AR, ARX, ZFPM2, SHISA2, PSMA5, ANKLE1, SYT1, PHLDA2, ARRB1, NFE2L3, EGR3, CLDN11, PGK1, ZNF711, ANOS1, NCKAP1, FZD3, FGF2, VMA21, HNRNPU, SLC18A2, SKIC3, KNL1, NUCKS1, SSTR1, SYNE2, FOS, EGFL6, CDH11, SP5, CPM, SAMD4A, G0S2, RAB3IP, MEGF10, AFDN, ARHGAP29, ADGRG6, ZNF770, FGF8, DDIT3, LIMCH1, MGARP, MMP16, MT1X, HEATR1, MICU3, NCAM1, JMJD1C, IFI16, SKAP2, CDX2, CCDC18, NANOG, DSC2, SOCS1, PRELID2, VIL1, HINT3, DCLK1, IFRD1, MIXL1, CCR7, MPPED2, SPP1, PRDM5, CXCL14, NRIP1, ZNF91, MBNL3, LAYN, IL17RD, FLT1, PRKCB, SLC38A4, RASEF, CCL26, H1-3, EEF1D, GPR83, SCIN, MEIS2, RERG, KLF4, GAS1, PLPPR4, H1-2, IRX1, DMXL1, CDX1, DLG1, MAP9, SFRP2, AKR1C3, FGF19, RORB, FZD10, NPL, NEK3, LEF1, NKX1-2, GULP1, SOX3, TNFRSF19, KIF1A, PHLDB2, GDF3, GLB1L3, HTR1D, MT1HL1, CYP26A1, TAC1, RSF1, NRK, BOD1L1, NPTX2, LIX1, NEFH, MT1H, PGAP1, ETV4, CUZD1, ESYT2, TNF, HOXA3, RGMB, IGFBP3, PLEKHA2, VGLL3, FILIP1, PREX2, TNFRSF11B, EIF4G3, MT2A, RPS11, GUCY1B1, XK, PTGER4, EDAR, MYC, FOXP2

Column: tx1c00392_si_002.xlsx-Retinol-ZNF503
Caption: tx1c00392_si_002.xlsx
Genes (649): TMCC3, APOBEC3B, ERVH48-1, FGF19, PLAT, FBXL14, DACH1, HPGD, WNT5B, FST, NUCKS1, ZNF682, NODAL, NFE2, CYP1B1, SEMA3C, GTSF1, MIXL1, CLDN11, NEFM, HEY1, GLB1L3, TTC39B, CEP290, SFN, PRR14L, MT1E, CLGN, DAZL, PITX2, PAPLN, CFAP95, COLEC12, TAGLN, AURKA, LAMP5, SLC7A11, SYT1, ASPM, DCLK1, DLG1, PLPPR4, DKK4, H1-4, DUSP9, MINDY2, NTRK2, NR5A2, SP8, HTR1D, FGF18, RBMS3, TSHZ1, EIF4G3, UBE2D3, CCDC186, XK, UNC93A, STON2, PHLDA2, LAMP3, WDHD1, MFAP3L, CTHRC1, FUT9, PLCL2, ID1, H1-3, FSD1L, LIN7A, WDR72, PAWR, BOLA2, HTR7, SFPQ, DMXL1, THBS1, NPL, CCDC92, G0S2, NIBAN1, AP1AR, WNT8A, RSRP1, GAD1, DMRT1, RAB3IP, DTNA, PNMA2, NLGN1, ZNF311, GOLGA4, MAFB, ACTG2, PRRX1, TNFRSF11B, ARX, IKZF2, UNC5A, TBXT, B3GALNT1, SOX3, HEATR3, ZNF75D, PPP1R3B, FAR1, LYPD1, AREG, SOCS1, THAP9, DDX17, CALCR, ARID5B, LY6G6D, GATA4, ALG5, TM6SF1, WIF1, CLMP, IRX1, DNER, IFRD1, METTL9, SLC10A4, ZNF107, NRXN1, MEGF10, LY75, SMIM10L2A, IGFBP7, SLC18A2, PYY, FAM167A, PHLDA1, HEATR1, FAT3, PARL, CHST15, JCAD, TBC1D32, SLC25A13, RHOB, ZMYM2, FAM162A, ETV5, IGFBP3, SLC1A2, MT1H, VSNL1, STC2, ERI1, BDP1, DIO2, LAYN, SKIDA1, TMEM150C, PUS7L, SOX2, LRCH2, GDF3, H2BC5, CNTNAP2, KLF11, RASSF4, TENM2, MYC, AFF3, ZFR, CH25H, RGS16, FBXO22, PAG1, AQP3, RPL37A, HINT3, FILIP1L, MAP2, PLA2G4A, DDX6, THBS2, ZDBF2, NHLH2, PHLDB2, SHISA3, EPHB1, ADGRG2, FAM76B, GPR83, ANOS1, API5, VEGFA, SPRY2, CBX4, GPRIN3, LPAR4, ZEB2, FZD10, KNL1, TMEFF2, LMO3, KLF4, ZNF385C, SCIN, DPP10, ATP6V0A4, RPAIN, SHISA2, CENPF, HOXA5, PPFIBP1, EPHA4, MICU3, ELMOD1, PPP4R4, ZCCHC12, DDIT4, CST1, EGR3, TPR, COL6A1, PTGER4, CCL26, MBNL3, MYCT1, CXCR2, VIL1, HOXA3, BMP2, CDX2, ZFPM2, RBM20, KIF1A, ESCO1, FOXA2, PLAGL1, RORA, TNFAIP6, ATF5, BOD1L1, MPPED2, TAFA2, RPS11, FGF8, STOX1, GNAL, ID4, HRK, FBLL1, CYP26A1, SLIT2, CBL, ETS1, JUN, C5orf24, TNFSF11, NCAM1, ZNF711, HNRNPU, SERPINB1, NEK3, LRATD1, PSMA5, ALDH1L2, L1TD1, PRICKLE1, INHBE, WNT5A, GPM6A, HOXB2, CFAP96, RARB, MT1HL1, PCDH10, CALCA, SELENOP, KMT2A, SATB2, NASP, DLX5, HSPA2, LIX1, PLEKHH2, FAM13C, TLE4, TTC29, SLC12A1, KIF21A, DHRS2, AFDN, MSX1, PCSK1, CFAP97, NRXN3, JAKMIP2, FBXL13, KRT38, TRIM9, TTC3, CENPE, GABRA5, NANOG, EGR1, KLHL14, DKK1, BCLAF1, PRDM1, SAMD4A, PLXNC1, LPAR6, PANK2, RUFY2, FGF21, ADAMTS18, TAFA4, LRRC2, PAX3, ALG10B, PNN, BCL6, SSTR1, DYNC1I1, EGFL6, MT1X, DLX6, LEF1, PCK2, SREK1, PATJ, GSAP, CXCL6, SMCHD1, LEFTY2, ATP1B3, SFRP1, ATRX, TIMP3, NRIP1, VWDE, RASSF8, TRDMT1, CCR7, ADGRG6, ST6GAL2, GPAT3, ZDHHC21, GABRB2, JMJD1C, EML1, TFPI2, MGARP, SLITRK5, EIF5B, MKX, SMIM43, SP5, CALB1, PROX1, LIFR, FLT1, ABHD12B, HS6ST2, PLEKHA2, TNF, SOX9, THRB, CUZD1, PHACTR2, DUSP5, GAS1, MOBP, DNAJC15, ARHGAP29, ANO4, UBE2QL1, RERG, ZNF91, KCTD16, PREX2, PRELID2, C11orf96, STC1, PLAAT1, VGLL3, DESI2, DUSP4, KDR, ENC1, PCDH19, ANKLE1, ACKR3, ABCG1, TRIM22, ZFP64, MAP7D2, IER3, TNFSF9, TSC22D3, ANKRD37, MATN3, TNMD, MMP16, SLC16A3, B3GNT7, RASEF, TBX3, NEFH, ZNF480, OSBPL8, CLCN5, FEZ1, SMARCA2, MYRFL, NEDD9, FOS, SLC1A4, HOXB8, CCDC18, MZT1, ARHGAP24, CDK1, ABCA1, ARRB1, P2RY1, CALCB, RORB, MSX2, MAMDC2, YBX3, ZCCHC7, MEIOC, LRRC3B, TWIST1, RIN2, OTX2, LZTS1, ELAVL3, PTCHD1, SLITRK4, SPRY4, CDX1, NPTX2, MDM2, HAS2, ANXA1, REL, ZNF430, SH2B3, WLS, ME1, PCSK9, CXCR4, AMIGO2, APELA, PCDH8, TMTC3, CACNA2D1, FOSL1, SYNE2, EPAS1, MT1G, CNTN1, IGFBPL1, PRDM5, IQCH, FGD4, MEIS2, VDAC3, PLK2, CDK6, SLC30A1, SPP1, NIPBL, GEN1, H1-2, CTH, TMF1, S1PR3, RAC1, PGAP1, IFI16, PDLIM3, CCNA1, CEBPB, ACSL1, CTCFL, NAA30, PRKAA2, HHEX, RAB30, RPL14, HOXB1, STYX, TMEM170B, ZNF770, RET, CPM, TRH, DSC2, AFF4, ZNF703, FSTL5, HUNK, NCKAP1, PRKCB, PCDH7, LIMCH1, NAALAD2, ZNF638, ABAT, GUCY1B1, KRT19, SKIC3, RBAK, SLC39A8, VMA21, ANXA3, BHMT, EED, B3GALT5, PCDH18, ST8SIA1, PRNP, FZD1, SERPINB9, CCDC88A, INSM1, ZBTB10, PRTG, GADD45B, DLGAP1, NFE2L3, CDA, SMG1, VWA5B1, IL15, ZNF681, ADGRV1, LEFTY1, NSL1, NRK, LHFPL6, TFAP2A, SLC38A4, DSEL, EOMES, ETV1, FGF2, ETS2, MAFF, MACC1, EDNRB, GDF15, GADD45G, GREB1L, CXCL14, TRIB3, ABCG2, OGFRL1, CCT4, HERPUD1, GATM, RBM24, CDH11, MRPS15, PGK1, LTN1, AKR1C3, HMGCS1, AGTPBP1, FAM162B, PRSS35, VPS13A, RABGAP1L, DDIT3, PDZRN3, TAC1, HOXB3, RAB39B, MT2A, SFRP2, RUNDC3B, SEMA6A, FILIP1, SCNN1G, DST, EEA1, KIF26B, ST8SIA4, MORF4L2, PTGR3, SLC16A7, FGFBP3, WDR17, RSPO3, PIK3C2A, CREB5, TET2, CHD2, ACTC1, DLK1, SKAP2, ARMH4, OPRK1, ETV4, CRYBG1, STMN2, GAL, ANKRD12, ESYT2, HOXA1, EDAR, VLDLR, G3BP1, GULP1, FOXG1, SERPINE1, ZIC1, FGF4, ACTA1, GABBR2, NKX1-2, RGMB, BNC2, IL17RD, TEX15, PCDH17, HAS3, PAQR9, ELOVL2, CHAC1, SERPINE2, TNFRSF19, DUSP6, TAP2, RTKN2, FOXP2, LRAT, MED18, LCK, PRRC2C, TCAF1, NKTR, CD44, HOXD1, FAM111B, CCN2, TSGA10, EEF1D, APCDD1

Column: tx1c00392_si_002.xlsx-DPH-ZNF503
Caption: tx1c00392_si_002.xlsx
Genes (646): PRKCB, H1-4, HUNK, ZNF75D, LAMP5, SLC16A3, JCAD, SLC7A11, FGD4, KIF21A, WNT5A, ARX, HOXA3, CCDC186, SPP1, RARB, PCDH17, WDR72, EEA1, HEATR1, SFPQ, FBXL14, HERPUD1, PRR14L, DSEL, ENC1, CLCN5, FUT9, PITX2, ZBTB10, GATA4, JUN, VWA5B1, PLAAT1, CD44, ZNF385C, TAP2, NUCKS1, MYC, HTR1D, GPRIN3, IER3, TTC39B, CCDC88A, CDA, NIBAN1, RASEF, MAFB, FOXG1, CST1, DDX17, ETV5, PGAP1, MATN3, CDX1, DNER, NODAL, H1-3, SOX9, PHACTR2, STC2, STC1, ABAT, MT2A, NRIP1, EGR3, ANXA3, SKIDA1, ELOVL2, HSPA2, L1TD1, NR5A2, DAZL, WNT8A, ATRX, MYCT1, FAR1, ZMYM2, LRRC3B, NFE2L3, RIN2, MSX1, YBX3, TTC3, ABCG2, ZDHHC21, FZD10, SLC30A1, CREB5, ANOS1, DACH1, SLC38A4, PLAT, CCL26, THRB, IFI16, PDLIM3, FBXL13, RERG, TMEM170B, MKX, GABRB2, CTHRC1, NKX1-2, TMEFF2, DUSP4, FAM111B, DHRS2, TBC1D32, BCLAF1, VLDLR, SERPINB9, MPPED2, HAS2, UNC5A, SOX3, LEFTY2, EIF5B, HEY1, TNFSF9, TPR, BRIP1, ZFR, CALCR, MAP9, EEF1D, JAKMIP2, ARHGAP24, ST8SIA4, SLITRK4, ST8SIA1, H2BC5, KNL1, CCNA1, TMF1, AMIGO2, PRELID2, CACNA2D1, MFAP3L, LYPD1, KLF4, PLEKHA2, IGFBP7, HMGCS1, GATM, DMRT1, ARHGAP29, DUSP6, EDAR, APOBEC3B, MRPS15, CEBPB, LEF1, SAMD4A, ZNF770, CCDC18, ZNF480, TSHZ1, NAA30, MT1G, RSF1, CPM, CDH11, BDP1, NCKAP1, ANKLE1, WDHD1, SMCHD1, DDX6, LRATD1, METTL9, RABGAP1L, MIXL1, ME1, TNFRSF11B, KIF1A, COLEC12, KIF26B, FGF2, LIN7A, GPR83, PTGR3, IGFBPL1, FEZ1, MANEA, TRIM22, PLCL2, GADD45B, CCN2, APCDD1, CLMP, RORB, DNAJC15, CCT4, TRDMT1, TAFA2, CDK6, LPAR6, ELAVL3, HOXD1, LY75, LY6G6D, NEFH, FGF4, CLGN, OPRK1, COL6A1, RPAIN, FSTL5, AKR1C3, VSNL1, ZNF311, G3BP1, RPL37A, TM6SF1, CENPF, PATJ, NHLH2, AURKA, TBXT, B3GALNT1, AFF4, FOSL1, RAB3IP, BOLA2, TRIB3, FST, CYP26A1, CDK1, NFE2, ZNF682, DLGAP1, HOXB8, FAM76B, EPAS1, GUCY1B1, DMXL1, PCSK1, INHBE, NPL, MYRFL, INSM1, PREX2, CRYBG1, AKAP9, PNISR, SEMA3C, ZNF107, LRCH2, SERPINE1, OGFRL1, VDAC3, UBE2QL1, SPRY4, MED18, CYP1B1, CLDN11, LZTS1, PRKAA2, ETV1, KRT19, FAM167A, ZNF117, G0S2, MSX2, ALDH1L2, PPP1R3B, FGFBP3, IFRD1, NTRK2, RASSF4, CDX2, RSRP1, MT1X, MEIS2, EGR1, SMARCA2, SLC12A1, LACC1, VMA21, HOXA5, PAPLN, FBXO22, PRICKLE1, ANKRD37, CUZD1, CTCFL, PYY, ESCO1, SP8, SFN, DUSP9, TCAF1, STOX1, FILIP1L, PDZRN3, CXCL6, MZT1, TAC1, ASPM, CALB1, MBNL3, ZFPM2, DLX5, MORF4L2, TLE4, THBS1, AREG, SYNE2, TRH, EIF4G3, LAYN, PCDH10, PAWR, SMIM43, UNC93A, PTGER4, DLX6, DKK1, DTNA, RBMS3, ANXA1, PHLDA1, VEGFA, MACC1, IGFBP3, SCIN, C11orf96, FOXA2, KRT38, GREB1L, CFAP96, AFF3, STYX, VCAN, VWDE, PCDH8, PLA2G4A, SHISA3, PCSK9, SSTR1, FGF21, FLT1, IQCH, SPRY2, FAM13C, RGS16, DKK4, GAD1, PRDM5, AQP3, CCR7, CENPE, KIF14, API5, ATP6V0A4, SATB2, FAT3, TBX3, HPGD, PIK3C2A, RAB30, ARRB1, ANO4, HS6ST2, VIL1, MEGF10, LPAR4, RAB39B, HEATR3, TNFSF11, TRIM9, LMO3, EOMES, SEMA6A, EPHA4, THAP9, FILIP1, NKTR, RUNDC3B, RSPO3, ID4, GLB1L3, CNTN1, PHLDB2, BCL6, TRMT10A, ADGRV1, ARID5B, TNFRSF19, ACKR3, ABHD12B, DSC2, LIX1, PSMA5, MDM2, LEFTY1, PNMA2, HHEX, GDF15, BHMT, FSD1L, AGTPBP1, ADGRG6, RBM20, RET, MT1HL1, MAMDC2, NLGN1, RASSF8, ETS1, ESYT2, WNT5B, DCLK1, GABRA5, ZNF718, HOXB1, ACTA1, CFAP97, THBS2, TEX15, RAC1, SYT1, PNN, NIPBL, NCAM1, LHFPL6, TSGA10, PPP4R4, HINT3, MOBP, CBL, SFRP2, ANKRD12, FZD3, TNMD, ETS2, SLC18A2, SMG1, STMN2, PTCHD1, ABCA1, NASP, ID1, MT1E, PRSS35, CXCR4, DYNC1I1, TFPI2, KDR, HOXB2, FGF19, TAFA4, XK, HTR7, PCK2, PLXNC1, CHAC1, NEFM, LIMCH1, EED, ACSL1, GEN1, ERVH48-1, TET2, WIF1, GADD45G, CHST15, APELA, LRAT, GSAP, NRK, TTC29, FAM162A, CXCR2, BMP2, LAMP3, SULF2, JMJD1C, PRDM1, VPS13A, SLITRK5, RPS11, SLC16A7, TIMP3, NANOG, VGLL3, ACTG2, GAS1, LIFR, STON2, UBE2D3, DESI2, RBAK, PRNP, P2RY1, CTH, TSC22D3, HOXA1, FGF8, PROX1, CXCL14, ZEB2, PAG1, ZNF703, PLEKHH2, SP5, ZNF638, DLK1, TENM2, REL, FGF18, ZNF681, IRX1, B3GALT5, PHLDA2, SHISA2, SKIC3, ARMH4, SOCS1, EPHB1, ATP1B3, CEP290, S1PR3, SLC25A13, NSL1, WLS, CHD2, MEIOC, GABBR2, WDR17, GPAT3, RBM41, GULP1, TMEM150C, ACTC1, RPL14, TMTC3, DUSP5, CALCA, NEK3, TMCC3, PRRC2C, SLIT2, TNF, HOXB3, GAL, ALG10B, TWIST1, PUS7L, PLK2, EGFL6, SMIM10L2A, PAX3, GNAL, GDF3, SH2B3, ST6GAL2, ADAMTS18, NRXN3, MMP16, ZDBF2, MT1H, TNFAIP6, FZD1, RORA, KLHL14, MINDY2, PLPPR4, SFRP1, PRTG, PCDH7, CBX4, PGK1, MAFF, IL15, RTKN2, ETV4, AP1AR, ELMOD1, CFAP95, SERPINB1, ZCCHC12, ZIC1, H1-2, SLC1A2, PLAGL1, DIO2, OTX2, DST, GPM6A, RESF1, NRXN1, DDIT3, PANK2, RHOB, CH25H, SLC10A4, SLC1A4, EDNRB, LRRC2, SCNN1G, SERPINE2, BOD1L1, KCTD16, SOX2, MGARP, NAALAD2, EML1, PCDH18, GOLGA4, NPTX2, LCK, NEDD9, DDIT4, CCDC92, TAGLN, CNTNAP2, LTN1, PRRX1, RBM24, OSBPL8, SREK1, FOS, ATF5, ADGRG2, ZNF430, MAP7D2, DPP10, ZNF711, TFAP2A, HAS3, MICU3, RUFY2, SKAP2, B3GNT7, ZCCHC7, GTSF1, PPFIBP1, AFDN, ZNF91, RGMB, ABCG1, HNRNPU, HRK, MAP2

Column: tx1c00392_si_002.xlsx-Teriflunomide-ZNF503
Caption: tx1c00392_si_002.xlsx
Genes (638): WNT8A, GAD1, MT1H, ABAT, HS6ST2, GAL, PTGR3, UTRN, CCDC186, DDIT3, FAM167A, RGS16, HUNK, LRAT, YBX3, HOXA5, ZCCHC7, B3GNT7, LCK, SMG1, ACSL1, BRIP1, IGFBP3, NPL, BOD1L1, RSRP1, ELMOD1, CFAP96, SEMA3C, ZNF681, RBM24, FAR1, MACC1, ATF5, PCK2, LTN1, ZNF345, KRT19, FOS, RORB, NRIP1, ZEB2, SULF2, ELAVL3, ACTG2, ARID5B, MED18, MT1G, NCAM1, SPRY4, DHRS3, FLT1, PROX1, GAS1, VCAN, PRDM5, PTGER4, STMN2, SLC1A4, PYY, CENPF, SFRP2, APOBEC3B, NODAL, SFPQ, B3GALT5, CCNA1, SLC1A2, EDNRB, HOXD1, GABBR2, SP8, WDHD1, PTCHD1, DIS3, GPRIN3, OSBPL8, SLC16A7, AFF4, IKZF2, H2BC5, H1-4, LPAR4, SOX9, NUCKS1, PHLDA1, TNFSF11, WNT5A, MATN3, SLC7A11, NRXN3, FGF4, ANKLE1, MSX2, PAPLN, TENM2, APELA, RASSF8, NHLH2, VIL1, ZNF107, H1-2, C11orf96, DAZL, KLF4, NSL1, WDR76, CXCL6, MEIOC, SCIN, TNF, PCDH8, MYCT1, DMXL1, ZNF711, MFAP3L, SERPINB1, DUSP5, TRDMT1, FAM13C, PRSS35, FGD4, MDM2, AURKA, NRK, SPRY2, EEA1, FGF19, SPP1, MYRFL, CLDN11, FST, CHD9, WDR17, NAA30, TBXT, TMF1, PRDM1, EGR3, MT1E, CNTNAP2, GABRB2, ARRB1, SLC25A13, ME1, MRPS15, CALCR, HOXB8, LIMCH1, PLAT, ZNF718, SREK1, EED, CBL, FAM111B, P2RY1, SLC18A2, GLB1L3, BHMT, LAMP5, NPTX2, LIFR, PIK3C2A, MT1X, HEY1, ARMH4, BCL6, SH2B3, G3BP1, ABCG2, ACTC1, KNL1, TM6SF1, CFAP97, VGLL3, MECOM, PNISR, MT2A, TSC22D3, FAM76B, SMCHD1, ZBTB10, SLC16A3, RBAK, FANCB, NFE2, MSX1, TAFA4, NEFH, ALG10B, DCLK1, PLA2G4A, G0S2, PDLIM3, PPFIBP1, GATM, VWA5B1, HTR7, FGF2, GOLGA4, CDK1, FOSL1, AQP3, PDZRN3, FAT3, L1TD1, SMIM10L2A, KIF14, RSF1, SLC10A4, ATP6V0A4, SERPINB9, MIXL1, EML1, TNFSF9, OPRK1, HTR1D, ETV5, GSAP, CCL26, TRIM9, GNAL, SLITRK4, MEGF10, HRK, DLG1, AKAP9, SFRP1, NTRK2, NIPBL, LEFTY1, SKAP2, PITX2, ERVH48-1, FAM162A, API5, PSMA5, PAWR, HHEX, THRB, ZNF770, PHLDA2, ANKRD37, TBC1D32, ZNF682, LY75, NEFM, SATB2, LHFPL6, UBE2D3, TFAP2A, JMJD1C, IFI16, CHD2, MYC, MKX, SCNN1G, KIF26B, CACNA2D1, DUSP9, DMRT1, COL6A1, RPL14, RIN2, ZDBF2, DLX5, GDF3, ADGRG2, NAALAD2, FZD3, EGFL6, CUZD1, ETV4, ALDH1L2, ABHD12B, SLC30A1, IGFBP7, GTSF1, PAG1, FGFBP3, ANXA1, TRIB3, RUNDC3B, TMEM170B, CALB1, SOX2, LZTS1, FOXG1, MICU3, DLK1, VMA21, MMP16, MOBP, MAP2, ETS2, CNTN1, SMARCA2, APCDD1, CCT4, ZFP64, DUSP6, ATP1B3, PRKCB, CDK6, ARHGAP24, DYNC1I1, DNAJC15, LRATD1, FBXL14, HMGCS1, ZNF638, ASPM, RBM20, ZNF480, DDX17, TMTC3, AKR1C3, UNC5A, KIF1A, ETS1, CTH, AFDN, PANK2, NKX1-2, KIF21A, KDR, TRH, CPM, XK, VLDLR, ESYT2, ARX, AFF3, SOCS1, INSM1, GEN1, AMIGO2, TWIST1, ST6GAL2, PRELID2, ADGRG6, DESI2, IRX1, SYT1, RABGAP1L, PUS7L, ESCO1, SERPINE2, PRKAA2, SKIC3, PLEKHA2, NEDD9, FOXP2, CLMP, TNFRSF11B, STOX1, DPP10, RUFY2, HPGD, LEFTY2, REL, PGAP1, PLAAT1, MEIS2, RTKN2, ETV1, FUT9, PAX3, SAMD4A, ABCG1, UNC93A, MINDY2, DKK4, LEF1, DLX6, TNFRSF19, ADAMTS18, FILIP1L, FGF18, CD44, GABRA5, THBS2, ZNF385C, CBX4, ID1, SHISA2, FSTL5, TTC3, CHST15, RPS11, NKTR, HEATR1, IL15, MORF4L2, JAKMIP2, TAC1, VPS13A, DNER, RARB, FBXL13, MGARP, CXCR4, HNRNPU, THAP9, JCAD, ANKRD12, MAFB, CTCFL, KRT38, VWDE, CEBPB, EPAS1, ZFR, EDAR, RPL37A, STYX, SERPINE1, NFE2L3, DSEL, CCDC92, NRXN1, TNFAIP6, COLEC12, SP5, RSPO3, TAP2, HEATR3, LYPD1, SYNE2, NR5A2, CRYBG1, ZMYM2, BNC2, SSTR1, INHBE, CLCN5, TAGLN, HOXA3, TBX3, PCDH17, THBS1, CDX2, BMP2, TCAF1, CCN2, BDP1, ANOS1, STC1, FAM162B, KLHL14, RHOB, IER3, H1-3, GDF15, FSD1L, GPR83, IGFBPL1, CENPE, PLAGL1, TSHZ1, RAB39B, PRICKLE1, LY6G6D, FZD1, EOMES, WDR72, EPHA4, RET, TEX15, CST1, SLITRK5, ZDHHC21, DHRS2, FGF8, ANO4, ZNF91, CXCR2, GUCY1B1, DLGAP1, EEF1D, HINT3, CYP26A1, PLEKHH2, PAQR9, DACH1, LAMP3, SLC38A4, NIBAN1, TMEFF2, GREB1L, EIF5B, VSNL1, ZFPM2, PNMA2, SOX3, NLGN1, CTHRC1, TMEM150C, ST8SIA1, BOLA2, CLGN, CCDC88A, CEP290, VEGFA, PGK1, PCSK1, ABCA1, PCDH10, FILIP1, SLC12A1, PLCL2, IQCH, CFAP95, PNN, HOXA1, CCDC18, MAFF, RASSF4, CYP1B1, ATRX, ID4, HAS3, MZT1, DDX6, LRRC2, FEZ1, CDA, TTC29, LIN7A, UBE2QL1, DIO2, GATA4, VDAC3, PRR14L, PLXNC1, ELOVL2, MBNL3, CALCA, NANOG, HOXB2, DST, TMCC3, RASEF, TAFA2, LMO3, PREX2, PRRC2C, PRTG, EPHB1, MAMDC2, HOXB3, KCTD16, DKK1, PCDH18, PHACTR2, AREG, PCSK9, TIMP3, ZNF75D, METTL9, STC2, WIF1, FBXO22, PCDH7, KCNT2, TFPI2, DDIT4, PHLDB2, FOXA2, S1PR3, HAS2, SMIM43, RESF1, LRCH2, AP1AR, TRMT10A, TNMD, SHISA3, KMT2A, RGMB, ACKR3, WNT5B, CXCL14, GPM6A, HOXB1, B3GALNT1, ZIC1, DSC2, C5orf24, TPR, ZNF311, IL17RD, ENC1, BCLAF1, PPP1R3B, TRIM22, OTX2, RBMS3, SLIT2, SEMA6A, LIX1, EGR1, ZNF703, MAP7D2, RAB3IP, ACTA1, RBM41, GADD45G, WLS, RERG, ARHGAP29, RORA, SLC39A8, DUSP4, MPPED2, NEK3, STON2, ZCCHC12, RPAIN, FZD10, CDX1, NCKAP1, FGF21, HSPA2, NASP, ZNF117, AGTPBP1, JUN, SFN, TLE4, MT1HL1, PRRX1, HERPUD1, ADGRV1, RAC1, CHAC1, LPAR6, ST8SIA4

Column: tx1c00392_si_002.xlsx-Leflunomide-ZNF503
Caption: tx1c00392_si_002.xlsx
Genes (646): LMO2, CXCL6, SUPT16H, CCN2, IQCH, ANXA3, FGF19, LMO3, NCAM1, FSTL5, MAFB, JAKMIP2, RAB39B, GATM, PHLDA2, PLAT, WNT8A, ACKR3, TAFA2, ARHGAP5, ERVH48-1, NKTR, TNMD, CDA, B3GNT7, CBX4, MSX1, OSBPL8, CXCR2, CENPF, PRICKLE1, TNF, ALG10B, MYRFL, DLK1, CPT1A, CDX1, EPAS1, GLB1L3, LPAR6, TBC1D32, PTGR3, TRIM9, LRRC3B, LCK, RGMB, NSL1, CNTNAP2, NASP, SCD, HEATR1, FGF8, NEFM, DPP10, STMN2, GREB1L, CCDC92, NHLH2, CCNA1, FUT9, CACNA2D1, IRX1, PARL, SLC38A4, PTCHD1, ADAMTS18, CTH, CDK1, STC1, SLC39A8, BDP1, SCIN, DST, AQP3, FAM111B, SOX9, TAGLN, HAS3, TFPI2, ZNF711, ZNF681, LIN7A, ZFPM2, CTHRC1, PCDH10, NODAL, ETS1, BRIP1, CRYBG1, MOBP, PRDM1, NAALAD2, PLCL2, TM6SF1, CEBPB, NFE2, RBM20, SFRP2, WDR76, HSPA2, SERPINE2, GPM6A, SYNE2, FAR1, CFAP95, TTC3, FAM167A, TCAF1, SMCHD1, FAM162B, LZTS1, GSAP, ENC1, IL15, GPAT3, SLC1A4, INHBE, ABAT, FAM13C, DHRS2, WDHD1, FGFBP3, FAM162A, JUN, ZDHHC21, THBS2, TMEFF2, DUSP9, GADD45G, CHAC1, TRH, UNC5A, GNAL, RAB30, SFRP1, G0S2, ARX, AFF3, MECOM, ANOS1, KRT38, AKAP9, ATP6V0E1, UNC93A, GEN1, CFAP96, NRIP1, ADGRG6, RASSF8, EEA1, ASPM, HPGD, ZNF385C, STOX1, PLAGL1, HTR1D, NEK3, RPL14, NLGN1, MED18, DKK1, SOX2, VWA5B1, NAA30, ANO4, KMT2A, CBL, WDR72, H1-3, WDR17, S1PR3, ME1, PCDH7, C11orf96, KLF4, PITX2, BMP2, EPHB1, CTCFL, DUSP5, RAC1, TPR, DLX5, PYY, SEMA3C, SERPINB1, HOXB1, ATRX, GATA4, MMP16, PAPLN, RASSF4, ABCG1, SLC16A7, EDNRB, ALDH1L2, MAP2, LTN1, PCSK9, LRATD1, RBM24, LRCH2, FZD10, RTKN2, AURKA, ZEB2, EML1, MIXL1, KDR, FOSL1, ACTA1, EEF1D, METTL9, AFF4, API5, H1-4, APOBEC3B, DSEL, SLITRK4, FOXP2, VLDLR, TMTC3, SOX3, ERI1, LY6G6D, SHISA2, ETV1, VIL1, LAMP3, HOXD1, MAFF, TAFA4, MAP7D2, PROX1, IGFBP7, NEDD9, PHLDB2, ID1, ARRB1, ACTG2, ACTC1, DLG1, SAMD4A, HINT3, SPP1, H2BC5, PCDH18, B3GALT5, GABBR2, TSHZ1, MORF4L2, PRR14L, SKAP2, ID4, LHFPL6, ZBTB10, RAB3IP, ANXA1, BDNF, ST8SIA1, PAG1, MEGF10, JMJD1C, TMEM150C, EIF5B, DDIT4, SSTR1, PPP4R4, REL, STYX, BHMT, SLC18A2, DNAJC15, TMEM170B, SMIM43, THAP9, ATP6V0A4, MGARP, CREB5, IFRD1, DNER, CFAP97, ZNF75D, CCDC186, CEP290, PNMA2, DAZL, LEFTY1, HEATR3, G3BP1, OTX2, ACSL1, UBE2D3, BRCA2, PLEKHH2, INSM1, PRTG, FZD3, CDX2, NUCKS1, SLC10A4, CUZD1, KNL1, ZNF770, ESCO1, KIF1A, BOD1L1, SLC1A2, HMGCS1, PRKAA2, FILIP1, OGFRL1, ABCA1, VSNL1, CCT4, FOXA2, AFDN, RPL37A, CCDC18, CCR7, COLEC12, FSD1L, PRDM5, TNFSF9, MDM2, CPM, CD44, JCAD, ELAVL3, RARB, TRMT10A, NRXN1, RUNDC3B, MYO5B, SREK1, ANKRD37, ZNF638, ZCCHC7, LEFTY2, PTGER4, MKX, CXCR4, SLITRK5, ANKLE1, AMIGO2, FGF2, ABCG2, ALG5, HAS2, VDAC3, RIN2, ZNF311, XK, TFAP2A, MBNL3, LAMP5, HS6ST2, DCLK1, CALB1, PRNP, ARHGAP24, GDF3, FEZ1, SMIM10L2A, CHD2, CLCN5, NIBAN1, OPRK1, ZNF430, DDIT3, PLAAT1, YBX3, GTSF1, HERPUD1, HUNK, MYCT1, AGTPBP1, TNFRSF19, CYP1B1, STC2, HOXA1, SFN, ETV5, EGR3, TSC22D3, LIFR, KIF14, RSPO3, DACH1, SH2B3, NPL, ELOVL2, TMCC3, MATN3, SCNN1G, C5orf24, UBE2QL1, RESF1, LAYN, TAP2, EDAR, ZIC1, PPP1R3B, PRRC2C, AREG, ELMOD1, MEIS2, NTRK2, ZFR, STON2, TMF1, SPRY4, WIF1, ZNF703, DHRS3, EED, NANOG, DESI2, RORA, HHEX, TNFRSF11B, IGFBPL1, EGFL6, FLT1, ETV4, RASEF, KIF21A, ZNF345, TTC39B, MANEA, MSRB3, RBMS3, GOLGA4, MT1X, GABRA5, PRELID2, DUSP6, CCDC88A, PHLDA1, KRT19, SULF2, PGK1, ZNF480, MEIOC, THRB, ABHD12B, SKIC3, ZNF107, SHISA3, TLE4, RERG, ANKRD12, TRDMT1, MRPS15, CALCR, MYC, DDX6, ZMYM2, PDLIM3, LY75, SERPINB9, FAT3, PREX2, RBM41, TBX3, CXCL14, SLC12A1, SELENOP, SLC7A11, CLDN11, BCLAF1, TWIST1, KLHL14, IER3, TSGA10, RSF1, TRIM22, DLGAP1, GABRB2, HOXB8, HOXB2, NRXN3, TEX15, SLC16A3, FGF4, VGLL3, CLGN, PCDH19, NFE2L3, BNC2, DLX6, KIF26B, ZNF682, FILIP1L, PPFIBP1, HOXA5, GADD45B, TBXT, PLXNC1, PIK3C2A, PDZRN3, RPS11, ZDBF2, RET, DSC2, CH25H, HTR7, ZNF718, LRAT, MFAP3L, FST, AKR1C3, H1-2, MZT1, MAP9, ST8SIA4, RGS16, VWDE, RPAIN, TIMP3, ETS2, PCDH17, NCKAP1, APELA, MACC1, SPRY2, PAWR, PANK2, LRRC2, RORB, PHACTR2, IL17RD, VMA21, SATB2, CALCB, COL6A1, PAX3, CST1, NEFH, ZNF117, TMEM33, DIO2, PNISR, HOXA3, CNTN1, HOXB3, RABGAP1L, PRRX1, B3GALNT1, FOXG1, TENM2, RHOB, PSMA5, LIMCH1, IKZF2, FGD4, GPRIN3, APCDD1, SFPQ, PRKCB, ARID5B, GDF15, DUSP4, IFI16, RBAK, MICU3, TNFAIP6, ZNF91, FOS, VPS13A, ST6GAL2, ATP1B3, TNFSF11, DYNC1I1, PCK2, FBLL1, LIX1, IGFBP3, ZCCHC12, BOLA2, MAMDC2, MSX2, RUFY2, HRK, SLC25A13, FBXO22, PCDH8, DDX17, EGR1, LYPD1, CLMP, CALCA, HNRNPU, WNT5A, FBXL13, CHST15, SMARCA2, NR5A2, LACC1, PLA2G4A, ATF5, FGF21, ARMH4, CCL26, CYP26A1, JDP2, GPR83, NPTX2, FAM76B, VCAN, SMG1, GAL, DTNA, THBS1, HEY1, DKK4, DMRT1, PRSS35, TRIB3, PNN, PLEKHA2, TAC1, RTN1, CENPE, DIS3, ADGRV1, NRK, CELF4, MPPED2, ARHGAP29, P2RY1, PGAP1, PUS7L, EOMES, VEGFA, NIPBL, SERPINE1, MINDY2, FANCB, DMXL1, PATJ, AP1AR, CDK6, ESYT2, CDH11, KCTD16

Column: tx1c00392_si_002.xlsx-5_5-Diphenylhydantoin-ZNF503
Caption: tx1c00392_si_002.xlsx
Genes (644): PCK2, ABAT, KNL1, ZCCHC7, FGF19, FGF4, CXCR4, MPPED2, MORF4L2, BOLA2, FBXL13, CENPF, DDX17, ESYT2, LAMP5, ZEB2, ACTG2, HOXA1, SCIN, MEIS2, ELAVL3, PHACTR2, ZNF681, PRR14L, MBNL3, FEZ1, RBM24, RPS11, REL, HUNK, WDR72, MACC1, ADGRG6, LIMCH1, NUCKS1, ADGRV1, PIK3C2A, PTCHD1, MAP2, CXCL14, SH2B3, INSM1, ZFPM2, GDF3, MOBP, NRXN3, CST1, RASEF, ST6GAL2, WDR17, ANKRD37, NTRK2, GUCY1B1, EIF5B, ANO4, ETV1, SYNE2, AP1AR, DUSP4, RHOB, RAB30, TMF1, TNFSF11, RUNDC3B, ACKR3, PUS7L, GPAT3, DKK4, SMIM10L2A, COL6A1, SLC38A4, NFE2L3, NRXN1, KMT2A, GDF15, AGTPBP1, FAM167A, HPGD, LTN1, ANXA1, MKX, TAGLN, PLEKHA2, PCSK9, PAX3, DLG1, H2BC5, RBMS3, ENC1, TLE4, NAALAD2, TRH, ABCG1, CENPE, HOXB1, PRDM1, IFRD1, DNAJC15, PDLIM3, CFAP97, TSHZ1, KCNT2, RASSF4, PCDH10, DCLK1, SREK1, MT2A, HEATR1, KIF26B, SP5, RPAIN, FUT9, BRIP1, ATP6V0A4, RSRP1, SLITRK5, CTHRC1, OPRK1, ZNF107, JAKMIP2, NCKAP1, TNFRSF19, SLC18A2, EEF1D, MEGF10, TFPI2, LIN7A, TMEFF2, EED, SLC7A11, SOCS1, TTC29, ABCG2, SFRP2, EPAS1, ANOS1, SHISA2, PCDH7, RARB, ZNF385C, APOBEC3B, PHLDA1, KLF4, IFI16, SLC1A4, G3BP1, STC1, LRRC2, LIX1, RERG, ZNF718, AKR1C3, FGF8, FAR1, CDH11, DYNC1I1, LRRC3B, GULP1, PLEKHH2, ST8SIA1, TMEM170B, IL15, GAL, NLGN1, BHMT, SLC1A2, FZD10, EPHB1, CFAP96, MT1E, SAMD4A, GPR83, RAC1, FAM111B, KIF14, GATM, TEX15, THBS2, SLC12A1, PNN, LIFR, RASSF8, CH25H, RUFY2, ZNF75D, OSBPL8, HRK, NASP, TNMD, PROX1, NPL, ALG10B, SSTR1, MZT1, PRKAA2, UNC93A, WNT5B, FOSL1, ANKLE1, FILIP1L, CCNA1, WLS, DTNA, ARID5B, NAA30, BCLAF1, API5, LMO3, IQCH, ZDHHC21, ETS2, H1-3, PITX2, TIMP3, ZNF682, ACSL1, ETV4, LACC1, FGFBP3, FGD4, DIO2, FOXG1, VLDLR, ACTA1, SKIDA1, SMARCA2, SPRY2, VSNL1, DKK1, STYX, DDIT3, PTGR3, CCDC186, PSMA5, GATA4, KLHL14, FLT1, THRB, HS6ST2, SLIT2, PANK2, RPL37A, CEBPB, ZNF480, LEFTY1, TET2, LYPD1, GSAP, PHLDB2, SKIC3, UNC5A, ID1, FBXL14, B3GALNT1, KRT19, IGFBP3, TAFA2, MINDY2, PAG1, JUN, SMCHD1, CNTN1, KIF1A, ATP1B3, SULF2, NFE2, THBS1, SHISA3, CALCR, CLMP, ZNF311, DHRS2, NR5A2, ZNF711, WNT8A, LRCH2, LEFTY2, RIN2, ARX, BOD1L1, ZMYM2, NEK3, CCL26, MICU3, FOS, XK, ZNF91, MATN3, MDM2, LY6G6D, CCDC18, GAD1, PLAT, LAYN, SFRP1, GREB1L, SATB2, RESF1, SYT1, CDX2, NEFH, SKAP2, NEFM, HTR7, FBXO22, FSD1L, GNAL, PRTG, SLC16A3, AQP3, NIBAN1, TNFRSF11B, PLA2G4A, MT1G, TAFA4, OGFRL1, TBX3, DUSP5, PYY, CYP26A1, ELOVL2, NKTR, B3GNT7, RORA, DUSP6, LY75, PNISR, FSTL5, TRIM22, ALDH1L2, LCK, C11orf96, TMEM150C, SFN, OTX2, SP8, HEATR3, CDK6, LAMP3, P2RY1, PRELID2, CDA, CHST15, H1-4, GOLGA4, SOX3, HEY1, DLK1, FAT3, CXCR2, GPRIN3, TNF, DPP10, PLAAT1, DSEL, CCN2, DLGAP1, CCT4, PATJ, TM6SF1, ZNF638, AFF4, TTC39B, PRKCB, PLCL2, MYRFL, AFF3, DAZL, SLITRK4, MMP16, PRDM5, FZD1, GADD45B, RBM20, ARRB1, TFAP2A, MAP7D2, ETV5, SERPINE2, CCDC88A, DLX5, EGR3, METTL9, ASPM, HAS2, BCL6, DESI2, GABRB2, PPP4R4, ZNF703, FGF18, MT1HL1, LRATD1, TENM2, ARMH4, WNT5A, CDX1, KCTD16, MED18, RBM41, FILIP1, SLC25A13, TRDMT1, JMJD1C, RTKN2, EIF4G3, AMIGO2, TRIB3, PGAP1, PCDH17, MT1X, SPP1, ZIC1, DST, NIPBL, GABBR2, ADAMTS18, LEF1, SLC16A7, PLXNC1, PCDH8, LPAR6, NRIP1, WDHD1, TSGA10, ATRX, C5orf24, B3GALT5, HOXB2, HOXA5, GTSF1, G0S2, CPM, VGLL3, MAFF, CTH, CALCA, AFDN, STMN2, TRIM9, IGFBPL1, HOXD1, MFAP3L, HOXB3, SLC30A1, ELMOD1, NKX1-2, CUZD1, ZBTB10, HOXA3, PAWR, DNER, CRYBG1, AURKA, CHAC1, ST8SIA4, ID4, ERVH48-1, HHEX, PREX2, TAC1, CCDC92, NHLH2, EGFL6, PPFIBP1, IRX1, YBX3, ARHGAP29, MIXL1, SERPINB9, RSF1, SERPINE1, CACNA2D1, SMG1, PCSK1, CBL, PPP1R3B, PRRC2C, HMGCS1, FAM13C, RET, INHBE, MEIOC, DLX6, CLDN11, H1-2, NSL1, HERPUD1, STC2, SEMA6A, SCNN1G, CFAP95, MYCT1, ME1, AREG, CD44, DDIT4, APCDD1, FAM162A, PCDH18, ZNF770, RABGAP1L, CNTNAP2, WIF1, PRSS35, VEGFA, RGS16, KDR, PTGER4, JCAD, TBC1D32, PRICKLE1, DMRT1, GPM6A, SOX2, PLAGL1, PGK1, NANOG, ANKRD12, IER3, NEDD9, PHLDA2, CEP290, EDNRB, NCAM1, RAB3IP, RAB39B, MAP9, EOMES, APELA, ARHGAP24, EGR1, RBAK, NRK, BDP1, ETS1, EML1, PRRX1, DMXL1, CALB1, VWDE, VWA5B1, DUSP9, LHFPL6, HOXB8, RORB, UBE2D3, SMIM43, TMCC3, THAP9, GAS1, HTR1D, ATF5, MSX1, SOX9, FZD3, GEN1, STON2, CTCFL, VDAC3, TSC22D3, SPRY4, PRNP, NPTX2, DDX6, ABHD12B, FANCB, KIF21A, MAMDC2, RSPO3, ABCA1, ESCO1, KRT38, FOXA2, AKAP9, L1TD1, PAPLN, SERPINB1, SEMA3C, CCR7, GABRA5, LZTS1, FST, MSX2, FGF2, DSC2, TPR, HAS3, SLC10A4, GADD45G, ACTC1, MANEA, HNRNPU, ZNF117, PDZRN3, TWIST1, ZNF430, CLCN5, CREB5, FAM76B, FGF21, LRAT, CYP1B1, VMA21, CDK1, IGFBP7, COLEC12, STOX1, MT1H, MRPS15, TAP2, EEA1, MGARP, MYC, BMP2, ADGRG2, HINT3, HSPA2, EDAR, RGMB, CBX4, MAFB, CLGN, ANXA3, EPHA4, ZFR, DACH1, CXCL6, S1PR3, TBXT, NODAL, VIL1, SFPQ, TTC3, UBE2QL1, TMTC3, CHD2, TNFAIP6, ZDBF2, PLPPR4, VPS13A, PNMA2, GLB1L3, TNFSF9
